Paper: PMC7456018
Gene lists read by software from the paper's tables and supplementary files (Rummagene). Names were converted to human gene symbols, whatever the organism studied; row order is not kept.

Column: 12885_2020_7318_MOESM1_ESM.docx-0-ABL1
Caption: (34.8%), T2 (60.9%), and T3 (4.3%). Additional information about patient cohorts is given in **Supplemental File “Donor Information.xlsx**  Additional file 1
Genes (49): AURKB, ATM, ASXL2, ACVR1, ARID1A, ARID2, BTG1, ALK, ABL2, AXIN2, ARID1B, AMER1, ATRX, AXIN1, BCL2A1, BRD4, ASXL1, BARD1, BTK, BCL2L2, BCL2L1, ARHGAP35, ATF1, ATR, BRCA2, AJUBA, ASH2L, AKT1, APOBEC3G, ARID5B, ARFRP1, BCL2L12, AKT3, BCOR, BRIP1, ACVR1B, BLM, AKT2, BRAF, BCL2, BAP1, BRCA1, ARAF, AXL, BCL6, BCORL1, AURKA, APC, AR

Column: 12885_2020_7318_MOESM1_ESM.docx-0-C11orf30
Caption: (34.8%), T2 (60.9%), and T3 (4.3%). Additional information about patient cohorts is given in **Supplemental File “Donor Information.xlsx**  Additional file 1
Genes (49): CRLF2, CDC42, CCNE1, CARD11, CDK8, CD79B, CSF1R, CBLB, CUX1, CCND2, CLDN18, CDKN2C, CHEK1, CHD2, CDKN1B, CHD5, CD79A, CTNNA1, CEBPA, CDK6, CD274, COL1A1, CDC73, CHD4, CDH1, CRCT1, CDK4, CUL3, CREBBP, CDK12, CALR, CIC, CCND1, CDKN1A, CCND3, CRKL, CHD1, CDKN2A, CNOT3, CHEK2, CBFB, GID4, CTNNB1, CSF3R, CBL, CDKN2B, CTCF, CREB1, COL2A1

Column: 12885_2020_7318_MOESM1_ESM.docx-0-CXCR4
Caption: (34.8%), T2 (60.9%), and T3 (4.3%). Additional information about patient cohorts is given in **Supplemental File “Donor Information.xlsx**  Additional file 1
Genes (48): DDX3X, DYNC1I1, ERBB4, DUSP6, EZH1, DNMT3A, EP300, ERCC1, EWSR1, DDX41, EPHB1, ERG, DIS3, ELF3, DUSP4, EGFR, DAXX, DDR2, EPCAM, EDNRB, ERCC2, EPHA2, EIF1AX, DGKH, ETS1, EGR1, EPOR, DUSP2, EPHA3, EPHA5, MAPK3, EBF1, MAPK1, DICER1, DNAJB1, DOT1L, ESPL1, ETV6, CYLD, DDIT3, DCC, ERRFI1, ERBB2, ERBB3, EPHA7, ESR1, EMSY, ESR2

Column: 12885_2020_7318_MOESM1_ESM.docx-0-EZH2
Caption: (34.8%), T2 (60.9%), and T3 (4.3%). Additional information about patient cohorts is given in **Supplemental File “Donor Information.xlsx**  Additional file 1
Genes (48): GLI2, FGFR2, FAT3, FGF10, FGF3, FANCE, TENT5C, FANCF, GATA4, GID4, GATA6, GATA3, AMER1, FAS, FOXO1, FYN, GLI1, FLCN, FANCD2, FANCA, FGF14, FOXL2, FUS, FAT1, GATA2, FBXW7, GABRA6, FLT3, FLT4, FANCL, FGFR3, FLT1, FANCC, FRS2, FH, GATA1, FOXA1, FGF19, FGFR4, GAB2, GNA11, FGF6, FGF23, FUBP1, FGF4, FGFR1, FOXP1, FANCG

Column: 12885_2020_7318_MOESM1_ESM.docx-0-GNA13
Caption: (34.8%), T2 (60.9%), and T3 (4.3%). Additional information about patient cohorts is given in **Supplemental File “Donor Information.xlsx**  Additional file 1
Genes (49): JAK2, HSP90AB1, H3C2, IKZF1, HDAC4, IKZF2, GNAS, KAT6A, GNAQ, IGF1R, HNF1A, IL2RB, HMGA2, HOXB13, H3-3A, HDAC9, HGF, HRAS, GSK3B, IDH1, ADGRA2, INHBA, IGF2R, IRF2, HSPA5, JUN, ID3, GRM3, H3-3B, GRIN2A, ERBB2, JAZF1, HSP90AA1, IDH2, HEY1, IKZF3, IRF4, IL7R, JAK3, IRS2, HIF1A, IPMK, JAK1, INPP4B, GPC3, HSPA2, HSD3B1, IGF2, IKBKE

Column: 12885_2020_7318_MOESM1_ESM.docx-0-KDM5A
Caption: (34.8%), T2 (60.9%), and T3 (4.3%). Additional information about patient cohorts is given in **Supplemental File “Donor Information.xlsx**  Additional file 1
Genes (44): MGMT, MAP3K7, MAP2K2, LEF1, MLH1, MET, MDM2, MAP3K2, KLF4, MAML2, MAGI2, LRP1B, KNSTRN, MGA, MEN1, MAP2K4, KEAP1, LZTR1, KIT, MAP3K5, KMT2A, KDM6A, KRAS, KDM5C, KMT2C, KMT2D, MDM4, MAPK1, MED12, KDR, MAP3K9, MAP3K1, MAP2K1, MITF, KMT2B, MLH3, LYN, MEF2B, MAPK3, KLHL6, LMO1, MCL1, KEL, LIFR

Column: 12885_2020_7318_MOESM1_ESM.docx-0-MLL3
Caption: (34.8%), T2 (60.9%), and T3 (4.3%). Additional information about patient cohorts is given in **Supplemental File “Donor Information.xlsx**  Additional file 1
Genes (48): PAX7, MYB, NTRK1, MYCL, NFKBIA, NUTM1, NF1, KAT6A, PAK1, PRKN, NOTCH2, NIPBL, MTOR, MRE11, MYH9, NOTCH3, PAK3, MUTYH, NAV3, MSH2, MYCN, NBN, NFE2L2, MYD88, MYC, NT5C2, PAX5, NFKBIE, NCKAP5, NRAS, NCOA3, PALB2, NUP93, NTRK3, NTRK2, NCOA2, MSH6, NKX2-1, NPM1, NF2, MPL, MYBL1, MSH3, PAX3, NCOR1, NOTCH1, NSD1, OR5L1

Column: 12885_2020_7318_MOESM1_ESM.docx-0-PAX8
Caption: (34.8%), T2 (60.9%), and T3 (4.3%). Additional information about patient cohorts is given in **Supplemental File “Donor Information.xlsx**  Additional file 1
Genes (48): PPM1D, PBRM1, PLCG2, PLCB4, PIK3R2, PTPN1, PTPRB, POLD1, PTK2B, PDGFB, PTCH2, PRKACA, PDGFRA, PIK3CA, PIK3CG, PIK3CB, PRKCH, PTCH1, PRKCI, POLE, PRKCA, PRSS8, PHF6, PDK1, PRKAG2, PLAG1, PDGFRB, PTPRD, PPP6C, PRKDC, PTPN11, PDCD1LG2, PTPRK, PIK3R1, POLQ, PMS2, PHOX2B, PIK3C2B, PRKAR1A, PREX2, PPP2R1A, PTEN, POT1, PTPRT, PMS1, PRDM1, POU3F2, CD274

Column: 12885_2020_7318_MOESM1_ESM.docx-0-QKI
Caption: (34.8%), T2 (60.9%), and T3 (4.3%). Additional information about patient cohorts is given in **Supplemental File “Donor Information.xlsx**  Additional file 1
Genes (49): SF3B1, RRAGC, RICTOR, ROBO1, RAF1, SMAD3, SMAD4, RB1, ROS1, SLITRK6, RASA2, RANBP2, RELA, RUNX1T1, SH2B3, SDHA, RET, SIN3A, RAD51C, RRAS2, SDHD, SMARCA4, SLIT2, RAD50, SETD2, RNF43, RBM10, RRAS, RASA1, RAD21, REL, RPL10, RHEB, SHH, SMARCA2, RHOA, SETBP1, RARA, SDHC, RAC1, SMAD2, RUNX1, RAD51D, RAD51, RIT1, RPTOR, RSPO3, RSPO2, SDHB

Column: 12885_2020_7318_MOESM1_ESM.docx-0-SMARCB1
Caption: (34.8%), T2 (60.9%), and T3 (4.3%). Additional information about patient cohorts is given in **Supplemental File “Donor Information.xlsx**  Additional file 1
Genes (48): TLR4, SMC3, TMPRSS2, SYNE1, ELOC, TBX3, STAG2, STAT4, SPRY4, SMO, TAF1, TNFRSF14, TP53, SOS1, SPRED1, TERT, SS18, TADA1, TFE3, TRIM28, SRSF2, SPOP, STAT6, TRAF7, SPRY1, TCF7L2, TGFBR2, SOX10, SPRY2, SPEN, TOP1, SRC, STAT3, SOX2, SOS2, SUFU, SOCS1, STK11, SPTA1, SYK, TNFAIP3, TRAF3, TOP2A, SMC1A, SNCAIP, TET2, SOX9, TFEB

Column: 12885_2020_7318_MOESM1_ESM.docx-0-TSC1
Caption: (34.8%), T2 (60.9%), and T3 (4.3%). Additional information about patient cohorts is given in **Supplemental File “Donor Information.xlsx**  Additional file 1
Genes (27): TSHR, ZBTB20, ZFHX3, ZNF217, YWHAE, TSHZ3, ZBTB2, TTYH1, TSHZ2, VHL, VEGFA, XBP1, XPO1, ZFHX4, TSC2, WT1, ZRSR2, TYK2, USP7, TSLP, CCN6, YAP1, WRN, U2AF1, ZNF703, ZMYM3, NSD2
